Gene lists read by software from the paper's tables and supplementary files (Rummagene). Names were converted to human gene symbols, whatever the organism studied; row order is not kept.

Genes (1657): A1BG AAK1 ABCC3 ABHD14A ABHD14B ABHD17A ABHD5 ABI3 ABLIM1 ABRACL ACAA1 ACAA2 ACAP1 ACAT2 ACOT9 ACTB ACTN1 ACTR2 ACTR3 ACTR6 ADA ADAM8 ADAP1 ADAP2 ADD3 ADGRE1 ADGRE2 ADGRE3 ADGRE5 ADI1 ADISSP ADK AGPAT2 AGPAT3 AGTRAP AHNAK AHR AIF1 AKIRIN2 ALDH16A1 ALDH2 ALDH3B1 ALDOA ALKBH7 ALOX5 ALOX5AP AMPD2 ANKRD12 ANKRD36 ANKRD36B ANKRD36C ANP32E ANXA2 ANXA2R ANXA4 ANXA5 ANXA6 AP2A1 AP2S1 APEX1 APH1B APMAP APOBEC3A APRT AQP3 ARAP1 ARAP2 ARGLU1 ARHGAP1 ARHGAP15 ARHGAP26 ARHGAP27 ARHGAP4 ARHGDIB ARID3A ARID5A ARID5B ARL4A ARL4C ARL6IP4 ARL6IP5 ARLN ARMH1 ARPC1A ARPC1B ARPC2 ARPC3 ARPC4 ARPC5 ARPC5L ARRB1 ARRB2 ARRDC1 ASAH1 ASGR1 ASH1L ASXL1 ATF7IP2 ATG16L2 ATG3 ATOSB ATOX1 ATP11A ATP1A1 ATP1B3 ATP2A3 ATP2B1 ATP2B4 ATP5F1B ATP5F1E ATP5IF1 ATP5MC3 ATP5MF ATP5MK ATP5PF ATP6AP2 ATP6V0B ATP6V0C ATP6V0D1 ATP6V0E1 ATP6V0E2 ATP6V1B2 ATP6V1G1 ATP8A1 ATP8B2 ATRX ATXN1 BACH1 BANF1 BATF BATF3 BAX BAZ1A BAZ2B BCAP29 BCAP31 BCL11B BCL2 BCL2A1 BCL9L BEX4 BID BIN1 BIN2 BLOC1S1 BLVRA BNIP3 BRI3 BST2 BTF3 BTG1 BTK BTN3A1 BUB3 BUD31 C11orf21 C12orf57 C12orf75 C18orf32 C19orf38 C1QBP C1orf162 C3AR1 C5AR1 C5AR2 C9orf72 CACUL1 CALHM2 CALHM6 CALM1 CALM2 CALM3 CALML4 CAMK1 CAMK4 CAMKK2 CAP1 CAPG CAPNS1 CAPZA1 CAPZA2 CAPZB CARD16 CARD9 CASK CASP1 CASP3 CASP5 CAT CBFA2T3 CBL CBLB CBR1 CBX5 CCDC107 CCDC12 CCDC50 CCDC66 CCL5 CCM2 CCND2 CCNG2 CCPG1 CCR1 CCR2 CCR7 CCSER2 CCT5 CD14 CD163 CD2 CD226 CD247 CD27 CD28 CD300A CD300C CD300E CD300LF CD302 CD320 CD36 CD37 CD3D CD3E CD3G CD40LG CD48 CD52 CD53 CD55 CD59 CD6 CD63 CD68 CD69 CD7 CD79B CD81 CD82 CD84 CD86 CD8B CD93 CD96 CD99 CDA CDC14A CDC25B CDC40 CDC42 CDC42EP2 CDC42SE2 CDH23 CDK2AP1 CDKN1C CEACAM3 CEBPA CEBPB CEBPD CENPC CEP15 CEPT1 CERT1 CFAP36 CFAP97 CFD CFL1 CFP CHCHD10 CHCHD2 CHD2 CHD3 CHD9 CHMP2B CHMP4B CHMP5 CHMP7 CHP1 CHST12 CHST15 CHST2 CHST7 CIAO2A CISH CKB CKLF CKS1B CLDND1 CLEC12A CLEC2B CLEC2D CLEC4E CLEC7A CLIC1 CLTB CMIP CMPK1 CMTM3 CMTM6 CMTM7 CNBP CNDP2 CNIH4 CNPPD1 COMMD6 COMMD8 COPE COPS9 COQ2 CORO1A CORO1B COTL1 COX17 COX5A COX5B COX6A1 COX6B1 COX6C COX7A2 COX7B COX8A COXFA4 CPPED1 CREB5 CREBZF CRIP1 CRTAP CSF1R CSF3R CSGALNACT2 CSK CST3 CST7 CSTB CTBP2 CTBS CTSC CTSL CTSS CTSW CTSZ CUTA CUX1 CX3CR1 CXCL16 CXCR3 CYB5R3 CYBA CYBB CYBRD1 CYC1 CYCS CYLD CYP27A1 CYP4F22 CYP51A1 CYRIA CYSLTR1 CYTH4 CYTIP DAPK1 DARS1 DBNL DCTN3 DDIT4 DDX17 DDX21 DDX39A DECR1 DEDD2 DEF6 DENND10 DENND2D DENND3 DENND5A DGKA DGKD DGKZ DICER1 DLD DMXL2 DNAJA1 DNASE1L1 DNMT1 DOCK10 DOCK2 DOCK5 DOK2 DPEP2 DPP7 DRAP1 DSTN DUSP1 DUSP2 DUSP5 DUSP6 DYNC1LI1 DYNLL1 EAF2 EBPL EEF1B2 EEF1G EEIG1 EFHD2 EHBP1L1 EIF1 EIF1AY EIF2S3 EIF3E EIF3G EIF4A1 EIF4B EIF4E2 EIF4E3 EIF4EBP1 EIF4G3 EIF6 ELF2 ELK3 ELMO1 ELOB ELOVL5 EMB EMP3 ENTPD1 ENY2 EPB41 EPB41L3 EPC1 EPN1 EPS8 ERG28 ERGIC1 ERICH1 ERN1 ERP29 ERP44 ESRRA ETHE1 ETS1 ETS2 EVI2A EVI2B EVI5 F13A1 FAM107B FAM110A FAM111A FAM117A FAM32A FAM89B FAM91A1 FAU FBP1 FCER1G FCGR1A FCGR2A FCGR3A FCGRT FCMR FDFT1 FGD2 FGD4 FGFR1OP2 FGFRL1 FGL2 FGR FIBP FKBP11 FKBP15 FKBP1A FKBP5 FLII FLNA FLOT1 FLT3LG FMNL2 FNBP4 FNIP2 FOS FPR1 FRAT2 FRMD4B FRY FTH1 FTL FXYD5 GABARAP GABBR1 GAPDH GAPT GARRE1 GATA3 GBP2 GBP4 GCC2 GCH1 GCHFR GCLM GDI2 GFI1B GHITM GIMAP4 GIMAP5 GIMAP7 GIMAP8 GLA GLIPR1 GLS GLUL GMFG GMIP GNAI2 GNB1 GNB2 GNB4 GNG2 GNG5 GNGT2 GNLY GNS GOLGA4 GOLGA8A GPBAR1 GPBP1 GPI GPR137B GPR183 GPRC5C GPX4 GRAP2 GRB2 GRINA GRK2 GRK3 GRN GSN GSTA4 GSTO1 GSTP1 GTF2I GUSB GYG1 GYPC GZMA GZMK GZMM H1-2 H1-3 H1-4 H2AZ1 H3-3A H4C3 HAGH HCAR3 HCK HCLS1 HCST HEATR5B HEG1 HELB HES4 HEXA HGF HHEX HIGD2A HINT1 HIPK3 HK1 HK3 HLA-A HLA-B HLA-DMA HLA-DMB HLA-DPA1 HLA-DPB1 HLA-DQA2 HLA-DQB1 HLA-DRB1 HLA-E HM13 HMGB1 HMGB2 HMGN1 HMGN2 HMOX1 HNRNPA1 HNRNPA3 HNRNPH1 HOPX HRH2 HSBP1 HSH2D HSP90B1 HSPA1A HSPH1 HVCN1 HYCC1 ICAM2 ICAM4 ID3 IDH3G IER2 IER3 IER5 IFI30 IFIT2 IFIT3 IFITM1 IFITM2 IFITM3 IFNGR2 IGSF6 IKZF3 IL10RB IL13RA1 IL15 IL27RA IL2RG IL32 IL3RA IL4R IL6R IL6ST IL7R ILK IMP3 IMPDH1 INPP4B INSIG1 INSR INTS6 IPCEF1 IQGAP2 IQSEC1 IRAG1 IRAG2 IRAK3 IRF1 IRF2 IRF2BP2 IRF3 ISG15 ISG20 ITGA4 ITGAE ITGAL ITGAM ITGAX ITGB1 ITGB2 ITGB7 ITK ITM2A ITM2B ITM2C ITPK1 ITSN2 IVD IVNS1ABP JPT1 JUN JUNB KCNJ2 KCNMA1 KCTD12 KDM1B KDM7A KDSR KGD4 KIAA0040 KIAA0513 KIAA0930 KIF22 KIF2A KLF2 KLF3 KLF4 KLHL18 KLRB1 KLRG1 KMT2A KNDC1 KRAS KYNU L1TD1 L3MBTL3 LACTB LAMTOR2 LAMTOR4 LAMTOR5 LAPTM4A LAPTM5 LAT LBH LBR LCK LCP1 LDHB LDLRAP1 LEF1 LEPROT LEPROTL1 LFNG LGALS1 LGALS2 LGALS3 LGALS9 LILRA1 LILRA2 LILRA5 LILRB1 LILRB2 LILRB3 LIMD1 LIMD2 LIME1 LINS1 LIPN LITAF LMAN1 LMO2 LMO4 LNPEP LPCAT1 LPCAT2 LPIN1 LPIN2 LPXN LRBA LRPAP1 LRRC25 LRRFIP1 LSM10 LSM2 LSM6 LSP1 LST1 LTA4H LTB LUC7L3 LY6E LY75 LY86 LY9 LYAR LYL1 LYN LYNX1 LYPD2 LYPLA1 LYSMD2 LYST LYZ M6PR MACROH2A1 MAF MAFB MAL MAML2 MAN1A2 MAP2K3 MAP3K1 MAP3K8 MAPK1 MAPKAPK3 MARCKS MARCKSL1 MAST3 MATK MBD2 MBOAT1 MCOLN1 MCRIP2 MCTP1 MCUB MDFIC MDH2 MDM4 ME2 MEF2C MESD METRNL METTL23 METTL9 MFSD12 MGAT4A MGLL MGST1 MGST2 MGST3 MIB2 MICAL1 MICOS10 MIDN MIEN1 MIF MIS18BP1 MKRN1 MLLT3 MLLT6 MLX MMP24OS MNDA MOB1A MORF4L1 MPC1 MPDU1 MPEG1 MPRIP MPST MRAS MRPL27 MRPS31 MRPS35 MS4A4A MS4A6A MS4A7 MSN MSRA MT-CO1 MT-CO2 MT-ND4L MT1X MT2A MTERF4 MTHFS MTMR11 MTPN MTRFR MTSS1 MVP MX2 MXD3 MXD4 MYBL1 MYC MYD88 MYL12A MYL12B MYL6 MYO1F MYO1G MYOF MZT2A MZT2B N4BP2L2 NAA16 NAA38 NAAA NACA NADK NAE1 NAGA NAGK NAIP NAMPT NANS NAP1L1 NAP1L4 NAPA NAPRT NBEAL2 NBN NCF1 NCF2 NCK2 NCKAP1L NCOA2 NCOA3 NCOA7 NCOR2 NDUFA1 NDUFA12 NDUFA13 NDUFA6 NDUFA7 NDUFAF3 NDUFB11 NDUFB2 NDUFB3 NDUFB5 NDUFB9 NDUFC1 NDUFS2 NDUFS6 NDUFS7 NEDD9 NEURL1 NFKBIZ NIBAN1 NICOL1 NINJ1 NKG7 NLRC5 NME4 NMI NOP10 NOP53 NOP58 NOSIP NOTCH2 NPAT NPC2 NPL NPM1 NR4A1 NRG1 NRGN NSD3 NUCB2 NUCKS1 NUDT14 NUDT16 NUMB OAS1 OAZ1 OAZ2 OCIAD2 ODF2L OFD1 OGDH OGT OPTN ORAI1 ORAI3 OSBPL11 OSBPL8 OSCAR OSTF1 OSTM1 OTULINL OXNAD1 OXR1 P2RX1 P2RY1 P2RY13 P2RY8 P4HB PA2G4 PABPC4 PAFAH1B3 PAG1 PAIP2 PAK1 PAK2 PAPSS2 PARP8 PARVG PASK PAXX PBXIP1 PCED1B PCGF5 PCM1 PCMT1 PCNX1 PDCD6IP PDCL3 PDE7A PDK4 PDLIM5 PDXK PEBP1 PECAM1 PEDS1 PELI1 PET100 PFDN2 PFDN5 PFKL PFN1 PGAM1 PGGT1B PGK1 PGLS PGLYRP2 PHACTR2 PHC2 PHF1 PHF19 PHTF2 PIEZO1 PIK3AP1 PIK3CG PIK3IP1 PILRA PIM1 PIP4P2 PITPNM1 PKN1 PLAAT3 PLAAT4 PLAC8 PLAGL2 PLAUR PLBD1 PLCB1 PLCB2 PLD3 PLD4 PLEK PLEKHF1 PLEKHO2 PLIN2 PLP2 PLXNB2 PLXNC1 PMVK PNISR PNN PNPLA6 POLD4 POLE4 POLK POLR3K POMP POU2F2 PPA1 PPCDC PPDPF PPIB PPM1F PPM1K PPM1L PPM1N PPP1CA PPP1CB PPP1R17 PPP1R2 PPP1R35 PPP2R5C PPP4C PRADC1 PRAM1 PRDM1 PRDX1 PRDX2 PRDX4 PRELID1 PRF1 PRH1 PRKACA PRKACB PRKAR1A PRKCB PRKCD PRKCH PRKD3 PRMT2IP PRORP PRR13 PRR5L PRRC2B PSAP PSEN1 PSIP1 PSMA4 PSMA7 PSMB1 PSMB10 PSMB3 PSMB8 PSMB9 PSMC4 PSMD8 PSME1 PSME2 PSTPIP1 PSTPIP2 PTAFR PTGER4 PTGES3 PTMA PTMS PTP4A2 PTP4A3 PTPN1 PTPN18 PTPN22 PTPN4 PTPN6 PTPN7 PTPRC PTPRJ PTRH2 PWWP2B PXN PYCARD PYHIN1 QPCT QPRT RAB10 RAB24 RAB27A RAB37 RAB5C RAB5IF RAB8A RABAC1 RABGAP1L RAC2 RACK1 RALB RALGDS RALY RAP1B RAP1GAP2 RAP2C RAPGEF1 RAPGEF6 RARA RASA2 RASGEF1B RASGRP1 RASGRP2 RASL11A RASSF5 RASSF7 RB1 RBBP8 RBL2 RBM3 RBP7 RBX1 RCAN3 REEP5 REL RELT RERE RESF1 RFK RGCC RGS10 RGS18 RGS19 RGS2 RHOA RHOB RHOC RHOG RHOH RHOQ RIC3 RILPL2 RIN1 RIN3 RIOK3 RIPK2 RNASE6 RNASEK RNASET2 RNF125 RNF13 RNF130 RNF135 RNF141 RNF144B RNF149 RNF216 RNF7 RNH1 RNPEP RORA RP2 RPAP2 RPL10 RPL10A RPL11 RPL12 RPL13 RPL13A RPL14 RPL17 RPL18 RPL18A RPL19 RPL21 RPL22 RPL23A RPL24 RPL26 RPL27 RPL27A RPL28 RPL29 RPL3 RPL30 RPL31 RPL32 RPL34 RPL35 RPL35A RPL36 RPL36AL RPL37 RPL37A RPL38 RPL39 RPL41 RPL5 RPL6 RPL7 RPL7A RPL9 RPLP0 RPLP1 RPLP2 RPS10 RPS11 RPS12 RPS13 RPS14 RPS15 RPS15A RPS16 RPS18 RPS19 RPS2 RPS21 RPS23 RPS25 RPS26 RPS27 RPS27A RPS27L RPS28 RPS29 RPS3 RPS3A RPS4X RPS4Y1 RPS5 RPS6 RPS7 RPS8 RPSA RRAS RRBP1 RRP7A RTN4 RXRA RYBP S100A10 S100A11 S100A12 S100A4 S100A6 S100A8 S100A9 S100Z S1PR1 S1PR4 SAMD3 SAMSN1 SAP18 SAP30 SARAF SAT1 SAT2 SATB1 SAXO6 SCAPER SCARB2 SCGB3A1 SCIMP SCLT1 SCPEP1 SCRN1 SDHB SEC11A SEC14L1 SECTM1 SELENOM SELL SELPLG SEMA4D SENP7 SEPTIN1 SEPTIN6 SEPTIN7 SEPTIN9 SERF2 SERINC5 SERP1 SERPINA1 SESTD1 SET SETBP1 SETD5 SF1 SFMBT2 SFPQ SFT2D1 SFT2D2 SFTPD SFXN1 SGK3 SH2B2 SH2B3 SH2D1A SH2D1B SH2D3C SH3BGRL SH3BGRL3 SH3BP1 SH3BP2 SH3BP5 SH3TC1 SHFL SHOC2 SHTN1 SIDT2 SIGLEC10 SIGLEC5 SIPA1L1 SIRAL2 SIRPA SIRPB1 SIT1 SKAP1 SKAP2 SKIC3 SLAMF1 SLC11A1 SLC15A3 SLC16A3 SLC1A5 SLC24A4 SLC25A3 SLC25A5 SLC25A6 SLC2A3 SLC2A4RG SLC2A6 SLC31A2 SLC35E3 SLC38A1 SLC38A2 SLC39A1 SLC39A10 SLC40A1 SLC43A2 SLC44A2 SLC4A7 SLC66A3 SLC7A7 SLC8A1 SLF1 SLFN5 SLIRP SMAP2 SMCO4 SMIM26 SMPDL3A SMS SMURF2 SNAP23 SNAP29 SNAPC3 SNF8 SNN SNRNP25 SNRPB SNRPC SNRPD2 SNRPG SNRPN SNX10 SNX17 SNX18 SNX2 SNX3 SNX5 SNX9 SOCS1 SOD1 SOD2 SORL1 SORT1 SOX4 SP110 SPATA6 SPG11 SPI1 SPN SPOCK2 SPRED1 SPTAN1 SPTBN1 SPTSSA SRD5A3 SRGAP2B SRGN SRI SRSF2 SRSF7 SRSF8 SS18L2 SSBP4 SSH2 SSNA1 SSR2 SSR4 ST3GAL5 STAB1 STAT2 STAT4 STAT6 STIMATE STING1 STK10 STK17A STK17B STK32C STK4 STMN1 STMN3 STMP1 STN1 STOM STX11 STX7 STXBP2 SUB1 SUPT4H1 SUSD3 SVIL SVIP SWAP70 SYNE1 SYNE2 SYNGR2 SYNRG SYPL1 SYT17 SYTL1 SYTL3 TADA3 TAF10 TAF1D TAGLN TANK TAOK3 TAP1 TARS3 TATDN3 TAX1BP1 TBC1D1 TBC1D2B TBC1D4 TBC1D8 TBCA TBCB TBXAS1 TC2N TCEAL4 TCEAL8 TCF7 TCF7L2 TCIRG1 TECR TENT5A TES TESC TESPA1 TFEC TGIF1 THAP12 THEM4 THEMIS THEMIS2 THOC3 TIGAR TIMM8B TIMP1 TIMP2 TJP2 TKT TLE4 TLE5 TLK1 TLN1 TLR1 TLR4 TM9SF4 TMBIM4 TMC6 TMED10 TMEM109 TMEM123 TMEM134 TMEM141 TMEM154 TMEM167A TMEM176B TMEM179B TMEM204 TMEM230 TMEM238 TMEM243 TMEM50A TMEM63A TMEM9B TMOD3 TMPO TMSB4X TMTC1 TNFAIP3 TNFAIP8 TNFRSF14 TNFRSF1B TNFRSF25 TNFRSF4 TNFRSF8 TNFSF10 TNFSF12 TNFSF13 TNFSF13B TNFSF8 TNIK TNNI2 TNRC6B TOLLIP TOMM20 TOMM6 TOMM7 TPCN1 TPI1 TPM3 TPM4 TPPP3 TPT1 TRABD TRABD2A TRAF3IP3 TRAF5 TRAPPC1 TRAPPC5 TRAT1 TREM1 TRIM38 TRIM59 TRIM8 TRIQK TRMT11 TRPS1 TSC22D3 TSPAN14 TSPAN32 TSPYL2 TSTD1 TTC3 TTC39C TTYH2 TTYH3 TUBA1A TUBA1B TUBA4A TUT4 TUT7 TXN TXNDC17 TXNIP TYMP TYROBP U2AF1L4 UBAC1 UBASH3B UBB UBC UBE2A UBE2B UBE2E2 UBE2J1 UBE2L6 UBE2R2 UBL5 UCP2 UGCG UHMK1 ULK2 UNC119 UNC93B1 UPF3A UQCR10 UQCRB UQCRC1 UQCRQ USP10 USP34 UTF1 UTRN UXT VAMP3 VAMP5 VAMP8 VASP VAV1 VCAN VDAC1 VEGFB VIM VMA22 VMO1 VMP1 VNN1 VPS13A VPS29 VPS35 VPS53 VSIR VSTM1 WARS1 WAS WASF2 WASHC4 WDR1 WDR11 WDR83OS WSB1 XBP1 YBX1 YIF1A YPEL2 YPEL3 YPEL5 YWHAB YWHAZ ZAP70 ZBED11 ZBTB38 ZBTB7A ZC2HC1A ZC3H8 ZC3HAV1 ZDHHC1 ZEB2 ZFAND5 ZFAND6 ZFP36 ZFP36L1 ZFP36L2 ZMIZ1 ZNF106 ZNF217 ZNF22 ZNF276 ZNF428 ZNF593 ZNF703 ZNF706 ZNF721 ZNF91 ZRANB2 ZYX
Column: pnas.2221007120.sd06.xlsx-non-classical_monocytes-Unnamed_0
Caption: Dataset S06 (XLSX)  Click here for additional data file

Genes (1006): A2M AAK1 ABHD17A ABI3 ABLIM1 ABRACL ABTB1 ACAP1 ACAP2 ACTB ACTG1 ADAM28 ADAP2 ADD3 ADGRE5 ADISSP AFF3 AGTRAP AHR AIF1 AIG1 AKR1A1 AKR1B1 AKR7A2 ALCAM ALDH2 ALKBH7 ALOX5AP ANKRD12 ANKRD37 ANXA1 ANXA2 ANXA2R ANXA5 ANXA6 AP1S2 AP2S1 APBB1IP APEX1 APH1A APOBEC3A APOC1 APOE APPL1 AQP3 AREG ARF3 ARF5 ARHGAP15 ARHGAP18 ARHGAP22 ARHGAP5 ARHGEF1 ARHGEF3 ARID4B ARID5B ARL5A ARL6IP5 ARPC1B ARPC3 ASAP1 ASGR1 ATM ATP1B1 ATP1B3 ATP2A3 ATP2B1 ATP5F1C ATP5MC2 ATP5MC3 ATP5MF ATP6AP1 ATP6V0B ATP6V0E2 ATP6V1G1 ATP8B2 ATP8B4 AXL B2M BANF1 BASP1 BATF BATF3 BCL11A BCL11B BCL2A1 BEX4 BHLHE41 BID BIN2 BLNK BLOC1S6 BLTP1 BMP2K BRK1 BST1 BST2 BTG1 BTG2 BTK BTN2A2 BTN3A2 C12orf57 C12orf75 C16orf54 C1QA C1QB C1QC C1orf162 C1orf54 C3 C3AR1 CA5B CACNA2D3 CADM1 CALHM6 CALM1 CALM2 CALM3 CALR CAMK1D CAMK4 CAMTA1 CAPG CASP8 CAT CBLB CBX6 CCDC112 CCDC47 CCDC50 CCDC88A CCDC88C CCL3L1 CCL5 CCND1 CCND3 CCNL1 CCR7 CCSER2 CCT6A CD14 CD163 CD1B CD1C CD1D CD1E CD2 CD247 CD27 CD28 CD300C CD302 CD320 CD33 CD36 CD3D CD3E CD3G CD40LG CD44 CD47 CD48 CD52 CD6 CD63 CD69 CD7 CD72 CD74 CD79B CD81 CD82 CD83 CD86 CD8B CD9 CD96 CD99 CDA CDC14A CDC25B CDC42EP3 CDC42SE1 CDK2AP1 CDKN1B CDKN1C CDKN2D CEBPA CEBPD CEBPG CFL1 CH25H CHCHD10 CHD2 CHD9 CHLSN CHMP1B CHPT1 CHST15 CHURC1 CIAO2A CIITA CIRBP CISH CKLF CKS2 CLEC10A CLEC12A CLEC2D CLEC4A CLEC5A CLEC7A CLEC9A CLIC2 CLIP4 CLNK CMTM3 CNDP2 CNPY3 COL9A2 COMMD6 COMT CORO1A COTL1 COX5A COXFA4L3 CPNE3 CPVL CR1 CREBRF CREM CRIP1 CRIP3 CRTAP CSF1R CSF2RA CSF3R CST3 CST7 CSTB CTNNBIP1 CTNND1 CTSA CTSB CTSD CTSH CTSS CTSW CTSZ CTTNBP2NL CUTA CX3CR1 CXCL16 CXCR3 CXCR4 CYFIP1 CYFIP2 CYP1B1 CYP51A1 CYRIB DAB2 DAPP1 DBI DBNDD2 DDAH2 DDX17 DDX24 DDX6 DENND10 DENND2D DGKA DHRS9 DIPK2A DMXL2 DNAJC15 DNAJC4 DPYSL2 DSE DST DUSP22 DUSP23 DUSP6 DYNLL1 ECE1 ECHS1 EEF1B2 EEF1G EEIG1 EEIG2 EGLN3 EGR1 EHD1 EIF2AK4 EIF3L EIF4A1 EIF4A2 EIF4E3 EIF4EBP1 ELOB EMB EML4 ENHO ENTPD1 EPB41 EPB41L2 EPB41L3 EPS8 ERCC1 ERN1 ETHE1 ETS1 ETS2 ETV5 ETV6 EVI2B EVL F13A1 FABP5 FADS1 FAM107B FAM117A FAM162A FAS FBP1 FCER1A FCER1G FCGBP FCGR1A FCGR2A FCGR2B FCGR3A FCGRT FCMR FCN1 FDFT1 FES FGD2 FGD3 FGD4 FGL2 FIBP FILIP1L FKBP11 FLNA FLOT1 FLT3 FLT3LG FMNL3 FOLR2 FOS FOXN3 FOXO1 FPR3 FRMD4B FSCN1 FTH1 FUOM FUS FYB1 FYN GABARAP GABARAPL2 GAPDH GAPT GAS6 GATA3 GATM GBP2 GBP5 GCLM GDI2 GIMAP1 GIMAP2 GIMAP4 GIMAP5 GIMAP6 GIMAP7 GIMAP8 GLIPR1 GMFG GNAI2 GNAS GNB4 GNG10 GNG2 GNG5 GNLY GOLIM4 GPAT3 GPR174 GPR34 GPRIN3 GPSM3 GPX4 GRAP2 GRK6 GRN GSN GSTK1 GSTP1 GYPC GZMA GZMK GZMM HAMP HAUS4 HAVCR2 HDAC9 HELB HERPUD1 HEXA HEXIM1 HGSNAT HHEX HIF1A HK3 HLA-A HLA-B HLA-C HLA-DMA HLA-DMB HLA-DOA HLA-DPA1 HLA-DPB1 HLA-DQA1 HLA-DQA2 HLA-DQB1 HLA-DQB2 HLA-DRA HLA-DRB1 HLA-DRB5 HLA-E HLA-F HMGA1 HMGB2 HMGN1 HMGN3 HNMT HOPX HPGDS HPS5 HSD17B12 HSP90AB1 HSPB1 ICAM3 ID3 IDO1 IER3 IFI16 IFITM1 IFITM3 IFNGR1 IFNGR2 IFT20 IGF2R IGFBP7 IGFLR1 IGSF6 IKZF1 IKZF3 IL13RA1 IL18 IL18R1 IL1B IL1R2 IL2RG IL32 IL7R INPP4A INPP4B IQGAP2 IQSEC1 IRF1 IRF8 ISCA1 ISG20 ITGA4 ITGAL ITGAX ITGB1 ITK ITM2A ITPRIPL2 JAK1 JAK2 JAML JUN JUNB KCNK6 KCTD12 KHDRBS3 KIAA0930 KIF2A KLF13 KLF2 KLF4 KLHL5 KLRB1 KLRG1 KMT2A KPNA2 LAIR2 LAMTOR1 LAMTOR2 LAP3 LAPTM4A LAT LAT2 LBH LCK LDHA LDHB LDLRAP1 LEF1 LEPROTL1 LFNG LGALS1 LGALS2 LGALS9 LILRA5 LIMD2 LIME1 LIPA LMNA LMO2 LPAR6 LPCAT2 LRMDA LRRK1 LRRK2 LSM4 LSP1 LTB LTC4S LY86 LY9 LYAR LYVE1 LYZ MACF1 MACROH2A1 MAFB MAGEF1 MAL MAN2B1 MAP2K1 MAP3K13 MAP3K8 MARCKS MARCKSL1 MAT2A MATK MBTPS1 MCUB MDFIC MED10 MEF2A MEF2C MEFV MEGF9 METRNL MGST2 MIF4GD MLEC MLLT3 MOB1B MPC2 MPHOSPH8 MPST MRC1 MRPL18 MS4A4A MS4A4E MS4A6A MS4A7 MSR1 MT-ATP6 MT-CO3 MT-CYB MT-ND1 MT-ND2 MT-ND4 MT-ND5 MT2A MTDH MTMR14 MTSS1 MYBL1 MYC MYH9 MYL12A MYL12B MYO1G MYOF N4BP2L2 NAGA NAGK NAMPT NAV1 NBDY NBEAL2 NCK2 NCOR2 NDRG2 NDUFB2 NDUFB5 NDUFS8 NENF NET1 NHERF1 NHSL2 NINJ1 NIPSNAP3A NKG7 NKTR NLRC5 NLRP3 NME1 NME2 NME4 NMRK1 NOP10 NOP53 NOPCHAP1 NOSIP NPC2 NR4A1 NR4A2 NRARP NRG1 NSD3 NUCB2 NUDT1 NUP214 OCIAD2 ODF2L OGA OGFRL1 OLR1 OPN3 OPTN ORMDL1 OST4 OSTC OTULINL OXNAD1 P2RY14 P2RY6 P2RY8 P4HA1 PABPC1 PABPC4 PAG1 PAK1 PALD1 PARP8 PARVG PASK PBXIP1 PCBD1 PCNX1 PCSK7 PDCL3 PDE3B PDE7A PDIA6 PDK4 PEA15 PEBP1 PGGHG PGLS PHACTR1 PHF1 PHPT1 PIK3IP1 PIM1 PITPNC1 PKIB PLAAT3 PLAAT4 PLAC8 PLAUR PLBD1 PLCB1 PLD4 PLEKHO1 PLSCR1 PLSCR3 PLXDC2 POMP PON2 PPA1 PPDPF PPIA PPP1CB PPP1R14A PPP1R14B PPP2R5A PPP2R5C PPP3CC PPT1 PRCP PRF1 PRKCB PRKCH PRRC2C PSIP1 PSMB8 PSMB9 PSMC4 PSTPIP2 PTGER2 PTGES3 PTMS PTP4A2 PTPMT1 PTPN4 PTPRC PTPRE PTRHD1 PTTG1IP PXDC1 PYCARD PYHIN1 QKI RAB13 RAB27A RAB31 RAB32 RAB34 RAB37 RAB7A RABAC1 RABGAP1L RAC1 RAC2 RAP1B RAP2A RAPH1 RASA3 RASAL3 RASGRP1 RASGRP2 RASSF4 RB1 RBL2 RBP7 RBPJ RCAN3 RCC2 RCSD1 REL RESF1 RFLNB RGL4 RGS1 RGS10 RGS18 RHEB RHOB RHOC RHOH RIPOR2 RNASE6 RNASET2 RNF130 RNF213 RNH1 RORA RPL14 RPL15 RPL22 RPL23 RPL26 RPL27 RPL30 RPL36A RPL36AL RPL37A RPL4 RPLP0 RPS11 RPS15A RPS24 RPS27 RPS27A RPS3 RPS3A RPS4Y1 RPS6KA4 RPS8 RTN1 RUFY3 RUNX3 S100A10 S100A12 S100A4 S100A8 S100A9 S100B S1PR1 S1PR4 SAMD3 SAMHD1 SARAF SCIN SEC11A SELENOM SELENOP SELENOW SELL SEMA4D SENP7 SEPTIN1 SEPTIN2 SEPTIN7 SEPTIN9 SERPINA1 SERPINB6 SERPINF1 SF3B1 SFI1 SFT2D1 SFXN1 SGK1 SGTB SH2D1A SH3BGRL SH3BGRL3 SHISA5 SHTN1 SIGIRR SIT1 SKAP1 SKIL SKP1 SLAMF1 SLAMF8 SLC11A1 SLC16A7 SLC1A3 SLC1A5 SLC25A29 SLC25A3 SLC25A37 SLC25A5 SLC25A6 SLC2A4RG SLC38A1 SLC39A10 SLC44A2 SLC46A3 SLC8A1 SLCO3A1 SLF1 SLFN5 SMCHD1 SNCA SNRK SNRNP25 SNX3 SOD1 SOD2 SON SORL1 SPATA13 SPATS2L SPECC1 SPI1 SPINT2 SPOCK2 SPTAN1 SQLE SRGAP2 SRGAP2C SRGN SRSF5 SSR1 SSR3 ST13 ST3GAL6 STARD7 STAT4 STK17A STK38 STK38L STK4 STMN3 STX7 STXBP2 SULT1A1 SUN2 SUPT4H1 SYAP1 SYNE1 SYNE2 SYNGR2 SYNRG SYTL1 TAF1D TAGAP TAMALIN TARS3 TAX1BP3 TBC1D10C TBC1D9 TC2N TCEAL4 TCF4 TCF7 TCF7L2 TCIRG1 TCP11L2 TESC TESPA1 TGFBI THEMIS TLE4 TLE5 TLR10 TM6SF1 TMA7 TMC6 TMC8 TMED10 TMEM109 TMEM14C TMEM176A TMEM176B TMEM204 TMEM219 TMEM238 TMEM273 TMEM63A TMEM97 TMPO TMSB10 TMSB4X TMX4 TNFRSF14 TNFRSF25 TNFRSF4 TNFSF10 TNFSF13B TNIK TOMM7 TPI1 TPM4 TPMT TRAF3IP3 TRAF5 TRAT1 TREM2 TSC22D3 TSPAN14 TSPAN3 TSPAN33 TSPAN4 TTC39C TUBA1A TUBA1B TUBA4A TUT4 TXNIP TYROBP UBE2E2 UBR2 UBXN11 UPK3A UPP1 USF2 USP15 UTRN UVRAG VAMP2 VAMP8 VASH1 VAV3 VCAN VDAC1 VEGFA VEGFB VIM VMO1 VNN2 VPS13A VSIG4 VSTM1 WDFY4 WIPF1 XRN1 YBX1 YIF1B YPEL3 YWHAE YWHAH YWHAZ ZAP70 ZDHHC20 ZFAND5 ZFHX3 ZFP36 ZFP36L1 ZNF385A ZSWIM7
Column: pnas.2221007120.sd06.xlsx-myeloid_DCs-Unnamed_0
Caption: Dataset S06 (XLSX)  Click here for additional data file

Paper: PMC10293805 (part 19 of 24)
